Paper: PMC8666096
Source: Rummagene, which extracts columns of genes from supplementary tables. Genes are given as human symbols even where the study used another organism, and not in the table's order.

Column: NIHMS1757259-supplement-Supplemental_Table_3.xlsx-Sheet1-Supplemental_Tabe_3_List_of_genes_with_increased_mRNA_expression_in_brain
Caption: SAGE databases identified 524 genes with increased messenger ribonucleic acid (mRNA) expression in brain (**Table S3**)
Genes (441): ANKS1B ENO2 PSD2 RFTN2 ZNF488 KIF5A SLC39A12 CLIP3 EIF5A2 KNOP1 NEUROD2 SPOCK3 IQSEC3 PCP4L1 NTRK2 PLXNB3 TMEM151B KMO B4GALNT1 FARSB AMER2 FRMPD2 NAP1L2 TCEAL6 GLDN SCRG1 DMRTC1B TMEM74 JPH3 CYP4F22 GPR158 PTPRZ1 NTRK3 OLFM1 SHISA6 KCTD4 MPP2 NLGN3 TLCD3B IGSF11 PPP1R14A ZIC2 SH3PXD2B GDAP1 CSK CAMK2B ADAM22 SLC13A4 DIRAS2 MAP4 VAT1L SLC1A3 CALB2 PURG KIF3A SHC4 GPR37L1 SOX3 C10orf90 EIF4E C1QTNF4 CADM3 KIF3C DMPK PPFIA2 GAP43 GNAZ KCNK9 COLGALT2 LRP2 ZCCHC12 RBM44 MAPK8IP1 CNDP1 PAQR4 TPPP GRIN3A KCNA1 FUT9 ADORA1 RTN3 PEG3 DLG5 ZIC4 CPNE6 SEPTIN3 PITPNC1 FOXG1 PXK HTR2C GABRA1 KCNJ10 ZDHHC8 CDC42 TUBB2B BCAN BEND6 MAG SYNDIG1L SEZ6 ERMN NFASC NDP SYN2 NIPAL4 MAP2 FBXL2 KCNV1 FAT3 CBLL2 SAMD8 KIAA1755 STX1B MTURN GPR6 PNMA2 ELAVL3 CLASP2 SPARCL1 ATP1B2 FAM117B NRGN COL9A3 SLC9A6 SALL2 RPH3A GRIA4 SEPTIN4 NCAN ARL3 NACAD LINGO2 DTNA SLC7A14 GPR17 MLC1 TTYH2 GRM3 TAFA5 FNDC9 RASGRF2 OLIG1 SYT2 CSPG5 MT3 RNF41 VCAN RAB33A SVOP KLHL32 RAP1GDS1 ATL1 PLCD4 GRM4 PPP2R2C MAP1B IGSF3 CORO2B NTM FAM181B SLCO1A2 WASF3 GPR78 PACSIN1 AK5 GRIN1 SHISA7 PAQR6 FAM133A MAP7D2 S100B DCAF10 PLSCR4 SLITRK5 STMN2 KCNQ2 CACNG3 ZSWIM5 GABRB3 SRCIN1 PDYN ANLN SLC44A1 CEND1 NAP1L3 COL11A1 PDE1B DNM3 MID1 LPAR1 SLC32A1 SNAP25 GPM6B TVP23A SPTBN4 ATP10B PHIP ZBTB49 PCDH10 DLG3 SLC6A7 NFU1 GNAO1 THBS3 RDX PEG10 CNTNAP4 FOXF1 MVB12B SYT11 DMRTC1 GRIA3 PIN1 LYNX1 TTLL7 NKAIN2 SH3TC2 ASPHD1 CTNND2 CDK5 CADM4 ELAVL1 NPAS3 FGF2 FAM171B PMP2 NOVA1 TNR ABCA2 NUP62CL SLAIN1 SLC12A5 INA NEFL CELF4 SLC6A11 PCYT1B TMOD2 TTC9B GRIK3 NRG3 PCDH9 FAM131C PAK5 PANX2 SLITRK1 GPR37 SOX2 MAPK10 GPM6A IFT27 KCNIP3 ARHGEF7 CHL1 ZFYVE16 C11orf87 OPALIN PTPRD SCG3 NAP1L5 TRIM9 CRB2 ZNF195 HPCAL4 CNTN2 SERPINI1 FAM229B CLDN11 DNER CRB1 CPEB1 SLC27A1 SMARCA1 UCHL1 GRIA2 CABP7 TMEM59L KCNMA1 AMPH POU3F2 RNF133 GABBR1 ZDHHC22 CCDC85A KIRREL1 TRIL CNP MAGEE2 AIFM3 PAQR8 SLC35F1 QKI ASIC4 MICALL2 ARHGAP39 FSCN1 SOX10 MBP MTFR1 ATP6V1G2 CNTN1 INPP5F ARHGAP21 SH3GL2 RGS8 RIMS3 DNAJC18 MAP6D1 DPP6 SRSF12 GPRIN1 SNAP91 SNCB TAGLN3 CNPY1 SOX8 LHX9 NRSN1 DBH NEUROD6 COL20A1 GRM7 FBXL16 IGLON5 GPR85 GABRA6 LAMP5 CADM2 ADGRL3 CNTNAP1 ATP8A2 GADD45G NRIP3 NKX2-2 RHOB PCDHA10 VXN HCN2 CPLX2 FXYD7 CDK5R2 SYNJ2 STXBP5L THRA CCSAP HTR1A RIC3 NPTXR MOG DOCK3 RAB3A ZDHHC9 RASGRF1 ASTN1 BAALC NCS1 C12orf76 DCUN1D5 SLITRK3 KSR2 SYNGR3 GRIN2C GABRG1 CKMT1B FABP7 STMN4 PSRC1 PLLP ATCAY ZCWPW1 APC2 REEP2 RTN1 ASIC1 CNTN3 SATB2 LRRC4B CTNNA2 LRTM2 ICAM5 SRPK2 MAGI2 LGI1 STXBP1 CACNA1B SNX32 EDIL3 HABP4 CLIP2 RGS11 TMEM144 CRMP1 KRTAP5-2 HEPACAM SORT1 LIX1 FGFR2 SLC8A2 SYT1 TTBK1 LRRC4C SIGLEC9 KHDRBS2 C14orf132 LRP4 ST18 MAP6 FSTL5 PEX5L CALB1 OMG AGPAT4 FMN2 TENM4 CAMKV TSPAN7 DCLK1 CKMT1A RFX4 ZNF365 LRRC40 OLIG2 WDR27 ELAVL4 TCEAL7 VGF MOBP GFAP WASF1 TBR1 SV2A PCDHAC2 SCN1A CAMK2A NTSR2 GLRA2 B3GAT2 ZNF536 RAB3C NEFM MEGF10
